Source: Rummagene, which extracts columns of genes from supplementary tables. Genes are given as human symbols even where the study used another organism, and not in the table's order.

Genes (5): CASP6, CAT, HSPA1A, NR3C1, SOD1
Column: main.nxml--Symbol
Caption: In SNP3 of HSP70 in CN (**Table 6**)  Frequencies of SNPs in the studied genesAAHSP70RO479CASP6

Paper: PMC4556841
